Gene lists read by software from the paper's tables and supplementary files (Rummagene). Names were converted to human gene symbols, whatever the organism studied; row order is not kept.

Genes (1488): PRKCD, FGF4, GOPC, CDK12, FBXW11, DFFB, STAT6, HIRA, E2F1, CDC25C, GSTP1, SNCAIP, DAG1, XRCC6, PTPRZ1, GDF6, NEK11, PDE3B, MYOD1, IFNAR1, CAT, IRS4, H1-5, CDK2, NPR1, BCL2L11, ARHGEF1, SH2B2, XBP1, RPA2, TP73, C5AR1, RGS16, PHB2, MTOR, DNM1L, HOXD3, PIK3C2B, SH2B3, CBX4, FRAT2, KIT, ACVR1, ARHGEF2, PLCG1, BARD1, VCP, STIM1, KHDRBS1, PIAS4, RBBP8, UBE2I, PPP2R5A, HSPG2, CSNK1A1L, SNCB, HOXD11, LAT, STAP2, ARHGEF12, MXD4, ABL2, WWTR1, MCM10, GPC3, CASP8AP2, POU4F1, WNT5A, POPDC1, NTRK1, PGR, CSF2RA, ROBO1, MAP3K1, MAF, CDC14A, ULK1, DTX1, GLI3, PLCG2, FGFR2, ALK, HSPB1, CREB3, FLII, CASP8, PTPN22, MAP2K6, CTLA4, PSIP1, ACTN4, LGALS3, IL12RB1, PPARG, CDC14B, SDC4, CAMK2G, IRF8, PINX1, RANBP3, ZAP70, COPS5, RARB, TNKS, RUNX2, BIRC3, NLK, TDP1, FOXH1, FIP1L1, FGF3, PRKAB1, NGF, PAPOLA, STRAP, HRAS, CETN3, PTH1R, IL12B, MAPK7, MAPK13, CDKN2D, CDC7, TRIOBP, COP1, PAK1, GATA3, RAP1GAP, DNMT1, BUB1, MAPK8IP1, ADAM17, RPTOR, PIK3R1, GPHN, TESK1, GOLGA2, ADCY1, MARK1, TRAF3, HOXB3, CTBP1, AKT1S1, CRTC2, MCM6, KAT2A, RND1, JAK2, PRKACA, DYRK1B, SGK2, NOS2, MECOM, STAT1, IKBKE, SDHAF2, TRIM33, AREG, POU5F1, SUPT5H, RNF20, KCNK9, LCP2, BBC3, PTPRS, PSMA6, USP6, TP53BP1, UBE2R2, SKIL, EGFR, STAT3, TNK2, MET, NMBR, MAP3K20, SNRK, ANGPT2, CDC42, MAPK8, MLF1, ERF, FADD, SH3RF1, BRSK2, ILK, IRAK4, FLT3, TLE2, EIF4B, DDR1, ROCK1, CAMK2A, ESR2, CDK20, BCL10, NOTCH3, FZD4, AMHR2, HSP90AA1, FNTB, LDB1, ANAPC2, ANGPT4, DAAM1, FOXF2, ANGPT1, TCL1B, CREB1, PTTG1, ERBB2, PTK7, THPO, GTF2B, HDAC3, ID3, RAN, LIG4, H3C12, EIF2B1, MTMR3, CCND3, SF1, RAC1, NEK6, BAD, SRSF3, SPIB, TUBA1B, TSC2, SNX9, GPSM2, GNA12, HIF1A, GSK3B, BMPR2, RNF11, CTNNB1, PSMA5, BRCC3, IL21R, FGR, ZNF148, PARD3, TPH2, MDM4, TESK2, NDE1, RIPK2, PHF20, PLRG1, MAP2K1, CTNND1, UIMC1, NRG1, TP53, PRDX1, NR3C1, PCSK7, PPP5C, DYRK2, UCHL5, FANCE, FBXO4, CDK1, STAT4, GRB7, PIK3CG, RAD17, AXL, CROCC, SPTAN1, NINL, RAD9A, FOXG1, RNF40, UHRF1, TGIF1, CCNE1, KHSRP, HDAC2, TFCP2, MTMR4, KAT6B, LINGO1, PDHA1, H4C16, FOXA1, RAB5A, PIAS1, FGF5, DHH, PLAG1, EIF4EBP1, PRKCQ, AVPR2, EWSR1, FGFR4, DIAPH2, NR1D1, WNT16, MLXIPL, EIF2B4, FIZ1, CRTC1, POLH, MAP2K4, DPP4, KRT18, CD247, NRAS, ITGB3, MYL9, FOXM1, FOXP3, ETV1, CAV2, JDP2, LYN, PDCD4, CFLAR, PBX1, CD33, NUMB, FOXO6, BANF1, ADRB2, ZIC3, SOCS3, RUNX1, PTPN1, FGF2, RET, NOTCH2, CDK5, SIRT7, CCND1, ARHGEF25, PIK3R2, TNS3, DVL3, GRB10, RPS6KB2, CASP2, NCOA4, BCAR1, GNG12, NSUN2, EIF2B2, MTA1, BAIAP2, HOXC6, PTCRA, EZH2, DBF4, MXI1, NFIX, RAD51, CAMK1, ROR2, STK17A, COL1A1, THRB, NFAT5, KAT5, ETS2, DAB2, NEDD4L, ARHGEF18, PRKCA, FHL2, MCM2, IREB2, DUSP10, EPHA5, PI4K2A, SIVA1, MNT, UNC5C, CIC, AVP, FASLG, SHC1, GCGR, MSH6, PTPN12, IL26, NXF1, RPS6KA4, PRKD1, TOPORS, PRKAR1A, ERBB3, BRCA1, CDK8, EFNA5, NME1, EPS15, TRADD, PIK3C3, H2AX, EIF2S1, CRY1, ERBB4, DACT1, PTPN14, DDR2, ATRIP, MGA, EP300, CAMK2B, CCL25, AURKA, PTN, KMT2A, TSC1, EDAR, CDK4, GAB1, RNF111, TCF3, PTPRH, WNT4, EIF4EBP3, NFATC3, CSNK1D, WWP1, CUX1, RABEP1, PPM1B, PPP4R3A, H2BC3, NFIB, SMARCA4, MOB1A, BNIP3, MAX, IL3RA, WWOX, MYLK, LIG3, DUSP4, EPN1, BIRC5, CDC25B, DIABLO, OSM, RACGAP1, SUFU, GYS1, GNAI1, BMX, RPL5, SRSF1, EEF2K, PPP1CA, MARK3, MAP4K1, PA2G4, MAP2K2, FKBP8, CLOCK, MED1, MAP4, PPM1D, PFKFB2, EDA, MYL6B, RELA, GPX1, CSF1, HOXD10, ZBTB16, SRSF2, MAP1B, SERPINC1, CALM3, APPL1, RBM38, PYCARD, NUP214, CBL, PTK2, MAP9, EPHB4, PBX3, SMAD9, HNRNPC, PLAUR, IL12A, PAK2, SYK, RPLP2, ATF6, PDPK1, SRPK1, DTX4, RBL2, PPP2R2A, USP7, ATN1, FZD7, EIF2B5, HDAC1, NCK1, NCF1, EFNB1, MAST3, SMO, STUB1, SGK3, IL10, RAP1GDS1, NEK9, JUN, MTSS1, STIL, ATXN2L, ATM, STAT2, FZD10, CNTN6, KLF5, RHEB, RARG, DNAJC3, FGF1, TP53RK, ZFP91, PLK4, EPHA7, ATXN7, UPF1, POU2F1, DDB1, RYK, MAPK8IP3, IL2RB, MAPT, MUTYH, TNFRSF10B, ISCU, JAZF1, SRC, TAOK3, WEE1, ZEB2, KIF5B, KNL1, MAPK8IP2, TRIB3, NDC80, PDGFRB, PPP1R15A, SIRT1, THOC5, RIPK3, SFRP1, RASGEF1B, GTF2I, RPS3, SPAG5, PELI1, IKBKB, TRIP11, LAMB3, EIF3I, AKT1, USP16, GHR, MRE11, PLCB1, EFNA1, KMT2D, GABPB2, RTN4, ERRFI1, CDKN2AIP, MAD1L1, FRS2, MOB1B, HDAC9, SMAD5, PPM1A, MYB, SAMHD1, RECQL4, ORAI1, PAK6, GRK5, TAL1, NFATC2, MED28, TRAF2, VDAC1, CSNK2A1, EPB41, MSX2, XRCC1, MARK2, EYA3, CAMKK2, TGFA, PGM1, SNAI1, EIF2S2, FOXO3, TWIST1, EGLN2, STK4, PKN2, PTPN11, CXCL12, PRKACG, THRAP3, NOTCH4, MNX1, CDC16, SMC1A, CCND2, CDC27, PBK, MAP3K12, GAB2, LAMA2, SPRY1, HNF1A, HOXB8, PTPN13, ACACA, IL1R1, BCL2L12, DAPK3, RPS6KA1, SHH, NR0B2, CRMP1, JAK1, MSH2, GFAP, RXRB, SOS2, POLR2A, NFKB1, VAMP3, RBL1, CPAP, SMAD6, IL3, AXIN1, STMN1, NUSAP1, CCNA2, PTHLH, PPM1F, TIAM1, NOG, FZD8, CAMKK1, SIRT2, IKBKG, FANCD2, SLIT1, HMGB1, AR, NRG3, PPP1CC, PTH, DBNL, PPP2R5C, ID2, PSMA7, SRSF7, PRLR, FOXO1, NTRK3, LRRFIP2, SAV1, UBR1, SHC2, BID, HDAC4, PKM, GLI1, RNF8, FAF1, POU4F2, NACA, XPO1, IGF1R, ACVR1B, GPI, MCM4, CDKL5, SPEN, CDC5L, MAD2L1, FBXW7, WNT11, DLX5, SMAD3, TUBA1C, PLEC, PDK1, NEB, CRK, NUAK1, ASH2L, CDKN2C, CEBPA, HNF4A, HIPK2, NEK2, IHH, CARD11, PIAS3, NFE2L1, PPP2R1A, FRAT1, REST, BMAL1, NSF, MCM3, MCM7, VIM, CHD8, MAP2K7, SRPK2, RRM2, CUL1, DUSP1, FAS, GBF1, IRF5, MPL, BUB1B, GNA11, RASGEF1C, SMURF2, BLVRA, RAPGEF5, GNAS, ESPL1, AXIN2, LDLR, CTDNEP1, GTSE1, HRH1, IL2RG, PLAGL2, MAP3K14, CAMK4, KSR1, RANGAP1, MAVS, DVL2, ATF2, PML, RHOA, DES, PELI2, EDA2R, PER2, TEC, PIN1, SIGLEC10, PTPRJ, PRKAA1, STK39, CASP10, EFNA2, HMGA2, MAPK9, DFFA, PTPN2, NIN, FUS, CAD, NR4A1, LEF1, PELI3, CBLB, PDGFB, MAP3K7, PSEN1, GPER1, LRIG1, FEN1, RASSF6, CD44, RB1, CDK7, PCNT, THBS2, MST1R, WNT3A, NPHS1, CSRP3, DPYSL2, MARK4, NMB, TBC1D1, CALD1, EIF2AK2, MUC1, ANXA1, PARP1, PRKCH, MEF2C, IFNAR2, SFN, HBEGF, KDM5B, LIG1, STK36, NOS1, IL1A, ETV5, SMAD2, PELP1, TTL, PCM1, MED12, DPYSL3, DOK4, EXO1, TTF2, BCL3, TCF7L2, CAMK2D, SEC16B, MAP4K5, GDNF, CDX2, CCR9, NPAT, RABGEF1, INCENP, SMARCAD1, RLN2, KAT6A, DOK6, NTN1, RRN3, MAP3K10, AAK1, ESR1, SNIP1, GPC4, MDC1, FOS, AIMP1, FZD2, DDX5, BLM, NR2F2, BIRC6, STRADA, KCNJ1, CNTF, MFF, HTRA2, CEBPB, SYN3, SMARCE1, ACVR2A, STAT5A, ZNF692, PGAM1, MXD1, ENOX2, FZD3, HNRNPU, SERPINA1, FBXO31, DOK5, PEA15, MELK, THEM4, APLP2, CASP7, MYBL1, PPP1R14A, CDKN2A, KIZ, PLK1, KAT7, ILF3, RAC2, PLK3, PAX9, NCOA1, BRSK1, CASP9, TNFRSF10A, IRF1, RASGRF1, LRRK2, BTRC, GMPS, ERCC4, TAOK2, SGK1, ACIN1, GRB2, ZIC1, MAPKAPK2, SKP2, ALYREF, ELK4, CEP250, BECN1, SKI, MMP9, MDK, DYRK1A, WNK1, PRKCE, CSNK1A1, PRL, MAST2, PIM1, CAV1, NCBP1, CFL1, FOXK2, GFPT1, SIK2, ELF3, RPS19, TERT, FANCG, CDCA7, MAP3K11, SYNCRIP, TRPM7, MAPK10, GNAI3, KIF22, TTC3, TGM2, CBX1, SIK3, STK3, RAD50, TAF1, BMPR1A, HNRNPK, YAP1, NPM1, CETN2, TUBB, BORA, IRS1, PPP1R2, IL6ST, NEFH, MAPKAPK5, CASP6, TTK, EPGN, HOXD9, CRX, NRG2, LIN9, OPTN, MAPRE3, PPP2CA, PAK4, PTPRC, GFRA1, EDNRA, SAP18, PPP4C, BFAR, PIK3CD, LBR, TYK2, WNT7A, ITK, HNRNPM, RPL11, MSR1, PIK3CA, HSF2, EIF3F, KCNC4, SFPQ, TNIP2, PRDM16, MYH1, ITGA7, BAK1, NFKB2, VEGFA, PRPF3, CD47, TOP1, CCNT1, TNIK, EIF4ENIF1, AP1M1, DOK1, NSFL1C, CD28, GSN, INS, RHOB, NUCLEOLIN, IL10RB, TFAP4, HSF1, TCL1A, MAST1, CTTN, GNAQ, HDAC5, ID1, WWC1, IFNL3, RORA, ITGB3BP, CFTR, UBE2N, ACKR3, CSNK1G2, EPHA1, LIF, MBD3, SIAH1, GATA2, PTPRD, HCFC1, KARS1, IL22, CCNB1, FNTA, PLAU, DDX3X, LTK, RCOR1, PPARGC1A, LIPE, LTBP1, SDHB, WRN, GLI2, PTK6, ADD2, DAXX, UNC5A, VRK1, SMAD4, ABL1, TBK1, PRKCI, AGAP2, PTPRF, WSB1, HOOK3, SMARCD3, PFKFB3, TRPV6, DUSP26, MN1, NONO, PYGL, FGFR1, BMPR1B, MPLKIP, RPS6KA3, DYNLRB1, IFNL2, PTPN9, PMCH, BCL2, TRAF4, MYBL2, RASGEF1A, XPA, TLK1, PRKCB, AMFR, NCOR2, NFKBIA, DUSP19, ARHGAP5, CHAT, DAPK1, KIF11, PITX3, ITCH, ERCC2, THBS1, SF3B1, SLIT2, MAPK3, EZR, PKIA, IRAK1, NUDC, PPP1CB, ADAM15, CD5, CDC6, ESCO1, FBXO11, AURKB, PTEN, HDAC7, RPS6KB1, NR5A1, NCK2, ANKRD2, LATS1, VAV2, MDM2, RBPJ, COPS6, GNB1, TAOK1, TGFBR1, MAP3K4, FANCA, GPC1, MDFI, CCNC, CDC25A, ZYX, ANAPC1, EPHA4, PTPN6, ABRAXAS1, DSN1, MYC, LHX2, VAV1, ERCC6L, MAPK12, ROR1, NKD1, FGF6, CDKN2B, ARHGAP32, SMC3, PTCH1, SHPRH, PLEKHG6, H2AC17, BRAF, BMP7, STK11, SH2B1, APP, DCLRE1C, INSR, FLT1, TXK, SMAD7, RAF1, CRTC3, MARCKS, TGFBR2, CEP55, MTCP1, CSF1R, PDGFRA, PRKG1, DCTN1, DOCK7, DCX, SOCS1, YWHAZ, CHMP4C, TEK, PTK2B, GRAP, ZBTB17, RACK1, TNNI3, PTPRB, UBA1, MAML1, FZD1, PNKP, SGO1, MCHR2, KDR, LCK, STAM, SEC16A, KTN1, S1PR1, YBX1, UBTF, WNT8B, PIK3C2A, CYCS, CDK6, CLIP1, CSNK1E, USF1, XAF1, CDKN1A, YY1, NCOR1, SMG1, PKD2, TFG, E2F3, SP7, TNFAIP3, USP9X, CDKN1C, GABARAP, KRAS, GRK2, FLI1, AP2M1, MAP3K8, CDK9, TGFB1, ECT2, APC, CETN1, SMARCC1, EID2, NRTN, SMURF1, TPR, TNKS2, SIK1, ITGA6, KIF7, PIP5K1A, IBTK, RAD18, ORC2, FBXO5, MAPK11, TK1, EREG, KMT5A, TBC1D4, CIITA, CD19, KISS1R, KRT8, PRKG2, NCOA3, RPS6KA5, ORC1, HSPA9, REL, RASSF1, CDK11A, TRIM24, SNCA, RXRA, EIF2B3, CDKN1B, PRKCZ, LASP1, LDHA, CKAP2, CD274, CSF3R, ZFP36L1, KEAP1, GLUD1, RARA, H3-3B, NOTCH1, EPHA2, CLSPN, PCNA, PHLPP2, C1D, ELK1, STAT5B, MAFA, THRA, ATR, CTF1, IFNL1, TP53BP2, DDIT3, ZC3HC1, KAT2B, CFL2, SLC12A2, RIPK1, GAS6, YES1, FBXO32, AKT3, IGF2, KPNA2, CDK11B, TP63, TERF1, PER1, CHEK2, GATA1, DVL1, MAPK6, XIAP, EDN1, LATS2, CRIPTO, GSK3A, SP4, PRKCG, PRKAA2, NBN, NRG4, EPHA3, RPL10, MAPK1, PDCD1, PARN, CYLD, TRIM28, CDK3, ERCC3, RXFP1, BTK, VRK2, LRP5, SYN1, EFNA3, BAP1, LIFR, MARCO, KPNB1, KIF2C, NEK1, SPI1, SIAH2, PIKFYVE, SMARCA2, JAK3, EEF2, CLK2, WNT1, NFKBIB, MYH9, EYA1, NUAK2, TICAM1, SLC12A6, PKN1, IRS2, BTC, DSTN, HOXB1, LIMK1, GNA13, SREBF1, INPP5D, PHLPP1, RIN1, PALB2, NOS3, ACVRL1, SP1, HMGA1, NTN4, VHL, BAX, METTL1, MAP3K5, COPS3, HDAC6, ACTN1, NPPA, BCL2L1, EGF, HOXB7, OSBP, CDC23, IL23A, PTP4A2, AMER1, MCHR1, BMP10, WNT7B, MAFB, HNRNPA1, UBE2A, FGF10, SMAD1, CUL3, SKP1, FOXO4, SLX4, CBLC, ATXN10, CENPU, SQSTM1, PLD2, YWHAB, PLK2, CSNK2B, ATF1, BCL2L2, NUP98, ANGPTL1, GADD45A, PPM1J, ZFYVE9, MASTL, CASP3, PRKDC, TPT1, CSK, NR2C2, TIE1, KLC2, KISS1, TOP2A, NUDT3, PPP2CB, PAX3, HES1, FGF17, COIL, EPHA8, IRF3, APOB, FGF18, CCDC6, RPS6, AKT2, BAZ1B, BRD4, TYR, LRP1, MYD88, OXSR1, SOS1, FYN, PDX1, MMP2, MXD3, MAPK14, PTPA, MEF2A, PROS1, IFNB1, HK1, CHEK1, TNFRSF6B, PPP2R5B, PKMYT1, GABPB1, RRM2B, LMNA, CREBBP, TBC1D25, CHUK, EPHA6, SEPTIN9, NUP50, BRCA2, GAS2, NR2E3, PLD1, MCL1, DLG1, PIK3CB, LRP6, AMPH, JUND, HGS, ARID4A, SHC3, MEF2D, XPC, GH1, NFE2L2, MST1, NUMA1, HNRNPD, TRAF6, F2, PITPNM1, CDO1
Column: 41598_2022_5335_MOESM2_ESM.xlsx-Breast_HCC1428-Node_Details
Caption: We tested the genetic algorithm on **1**  Supplementary Table 1

Genes (1473): PNKP, CBX4, MAD1L1, CDK11B, PBX1, EIF2S2, GNB1, TTF2, DSN1, INS, THBS1, SLC2A1, FZD2, H1-5, CSF1R, MYLK, NEK1, MARCO, FOXO3, PIK3CD, RAD50, BCL2L11, LRRK2, LGALS3, MCM2, CUL1, PRKCG, ESR1, TSC1, AP1M1, MAP3K20, SMAD1, PKIA, ACTN4, XPO1, FOXM1, PRDM16, TBC1D4, STAT1, NUDC, LRP6, EFNA2, SFN, GAS2, CDKN2C, INSR, XRCC1, CD19, LHX2, RGS16, KSR1, TAOK3, SKP1, TNKS, PAK2, EGFR, PYCARD, DDR1, LIFR, CNTN6, ACVRL1, IKBKG, LCP2, NFIX, GFAP, DAXX, CHEK2, STAT5B, MAP2K1, EIF2B3, RBBP8, OSM, KIT, MAF, FLT3, ALYREF, WNT11, SNIP1, SMAD2, ERBB2, RCOR1, CFL1, AKT1, STRAP, ORC1, CTBP1, TLE2, RRAGC, CASP9, IKZF1, TERF1, DSTN, IL6ST, XIAP, TESK1, CAMK4, DOK6, PLAG1, CCNH, TDP1, BARD1, TESK2, CSNK1A1, MTMR3, POFUT1, VRK1, PIN1, SDHB, HOXD9, RNF8, PRKCA, MARK4, FHL2, PAX7, ACKR3, ETV5, RANGAP1, E2F1, GRIN2A, RPL13A, RAPGEF6, SUPT5H, MUC1, HNRNPU, NR0B2, SOS2, PRKCD, BORA, TRPM7, MCL1, PTPN14, EPHA1, PRKAG1, SAMHD1, ATXN10, NSUN2, GDF6, ACIN1, LRRFIP2, ANGPT2, NFKBIB, THBS2, SIRT2, DDX3X, NEK2, LAMTOR3, PTH, PPP3CC, GPSM2, ATG16L1, VIPR1, TTL, DAAM1, RARA, NOS3, MYL6B, PITPNM1, IRF8, HSF2, PPP1R2, SKIL, WNT7A, PTPRS, TP53BP2, PIK3CB, DVL1, RELA, SF3B1, BRCA2, DNM1L, FZD1, MSH6, CRTC2, PICALM, PIK3C2B, PIKFYVE, TNFAIP3, CDK7, ILF3, NPR1, STAT4, BFAR, BMPR2, ARHGEF12, TGFA, FGF2, RPS6KA3, COPS6, NUSAP1, SLC12A6, SMAD7, TOP2A, SIRT1, SMAD4, NONO, TRIM24, UBE2R2, MRE11, NRG4, THRA, CYCS, SIK2, ITGB3, PPP1CB, ILK, HNRNPM, CDC5L, IL2RA, FYN, AREG, SIAH2, HOXD11, MTMR4, TP73, PPP2CA, MTSS1, CD47, RABGEF1, MAPKAPK5, TFCP2, PTK2B, BIRC5, CTNND1, PTPN2, PIP5K1A, CYLD, SEPTIN9, ATXN7, AKT2, ETV1, CEBPG, MDM2, GRAP, RORA, CD44, NUP214, CRTC1, SGK2, KISS1, MOB1B, DPYSL2, DAPK1, XPA, GPI, NEFH, HOXB3, FBXO11, LAMB3, GH1, SFPQ, RARB, WWTR1, MAPK6, MAFA, THRAP3, MAP3K8, LATS1, MBD3, GAS6, RAB5A, BCL2L12, EPGN, NOTCH4, SH2B2, MTOR, ZEB2, ADCYAP1, TNK2, AR, PAX3, LIG3, NRG3, TOPORS, NFKB1, TRAF6, GADD45A, GJB2, CDK11A, DAPK3, SNCB, RASGEF1A, EYA3, DBNL, MAP3K1, FGF18, STUB1, TGIF1, USP24, RASGEF1C, ZYX, ZBTB17, IL21R, FANCA, CLSPN, CTF1, PEBP1, RPS19, ITGA6, EFNB1, CETN2, CRX, GPC4, MAP3K14, RAN, AMFR, PAK3, MCHR1, CDK8, MSH2, SKI, KIZ, CSNK1A1L, WASF1, AMER1, SDC4, CTLA4, TRPV6, CREB1, CSNK1D, AAK1, CDK20, LIN9, MAST1, KHSRP, MCM3, PEA15, ABL2, DPP4, DOK5, PSMA5, CXCL12, PTPN11, IL3, NR3C1, IL3RA, MAP1LC3B, KPNA2, RPS6KA4, MXD1, BHLHE41, GHR, TP53BP1, DYRK2, ADCYAP1R1, TIAM1, EGF, NXF1, EPB41, ARHGAP32, CIITA, EPS15, CSNK2B, H3-3B, SNRK, KMT5A, NTRK2, RB1, LIG1, AXL, IFNAR2, DIABLO, PIK3C2A, BNIP3, CCND3, MAP3K2, SERPINC1, TPR, UNC5C, SYN3, PELI2, FBXO32, KNL1, TRADD, NCOA1, PDGFB, AKT3, DUSP7, MAP1LC3A, ERCC3, NCOA4, SMC1A, MAST2, HMGA2, MEF2A, SIX6, MAPKAPK2, EIF2B4, GRB10, UNC5A, BRCC3, TRIB3, ATG7, PIK3AP1, TBK1, IHH, RNF20, PPP3CA, MDFI, ANAPC2, SHC2, CLOCK, KIF11, NLK, ACVR1B, TAB1, RNF11, NRG1, SOCS3, SMURF1, MAFB, EP300, ROBO1, RPS6KA5, SNX9, EPHA6, CDC6, NUAK1, BCL10, DUSP1, GTSE1, PKM, PRKCQ, CLIP1, CDC25A, MDC1, FGR, PIK3CA, SHC3, DLG1, MED12, PLD2, EPN1, MUTYH, PIK3C3, DDB2, NDE1, PELI1, ATR, APOB, FOXF2, PSEN1, FKBP8, PFKFB3, GPX1, THOC5, IGF1R, RHOB, PDGFRA, YWHAB, PTK2, BAZ1B, PROS1, IRF3, MAST3, CETN3, NOG, CARM1, TUBA1B, TNFSF13, POU5F1, PFN1, RYK, MAML1, MTCP1, BECN1, IRS1, PLEKHG6, GNG12, NFE2L1, IKBKE, TTK, CDKN2D, NR1D1, LAMA2, HBEGF, WRN, DDR2, SPEN, CXCR1, RAPGEF5, MYBL2, MAP4K1, LDLR, CDK1, MFF, UPF1, PAX9, CTNNB1, ORC2, NCBP1, FADD, SNCA, LMNA, GLI2, HOXD10, FOS, DAB2, TRAF2, APPL1, POU4F2, ADAM15, RPL5, C1D, MAPK3, NPM1, BUB1B, PRKDC, HDAC6, PLK3, FIZ1, ARHGAP35, CFLAR, HES1, PSIP1, WNT7B, HIPK2, CEBPB, SMARCE1, NTRK1, INPP5D, NRG2, TAL1, NUP50, PPP3CB, DNM2, RRN3, SIVA1, TP63, WEE1, PRKD1, TEK, HDAC7, NTN1, EZH2, WDR83, MXD4, ATRIP, ZFP36L1, ARAF, CAV2, CALD1, LEPR, FGF1, RAD9A, PTPN5, ZEB1, MAP4K2, ZBTB16, STK38L, HSF1, GNA12, BMPR1A, RASSF6, TNS3, KIF5B, SP7, RPS3, KARS1, JAK2, TCF3, PPP1CA, PLCG2, ABL1, CAMK2A, ID3, KISS1R, ITGB3BP, KAT2A, DLX5, CAMKK2, HIRA, KDM5B, TNIP2, BAK1, TFG, PTPN6, SNW1, MYH1, BCAR1, NCF1, AURKB, CAV1, TLK1, MECOM, PLAGL2, PSMA7, MAPK14, VDAC1, PLRG1, FOXP3, FZD3, TGFBR1, FANCE, HNRNPK, RPA2, NCOA3, DVL3, WWC1, PINX1, DNMT1, EPHA5, MCM4, ANXA1, WNT4, HNF1A, TGFB1, SPRY1, PAK6, CCL25, TOP1, EPHA4, MAVS, EPHA8, SPTAN1, RNF111, UBA1, SRPK2, WWP1, HDAC4, KRAS, CUL3, NFKB2, NSF, RPS6, NR4A1, CDKN2A, KDR, CAMK2B, FNTA, EDA2R, BAIAP2, CRTC3, PRKG1, PGAM1, MET, TAOK2, TNFRSF13B, PLEC, CASP6, WSB1, ZAP70, ADRB2, CHN2, LBX1, SREBF1, SOCS1, PRKCB, GABPB1, EEF2, H2BC3, SNAI1, LDHA, ANAPC1, PMCH, SRSF1, ZIC1, CNKSR2, PTPRA, PRKACG, REST, COP1, UBE2I, PPP2R1A, MED28, PTN, STRADA, SH3RF1, SQSTM1, EPHB4, GATA1, CDC25C, ARHGEF1, MAZ, OPTN, NCOR1, TTC3, RUNX2, MEF2C, ADAM17, UHRF1, PIK3CG, EEF2K, MAP4K5, STK38, GNAQ, RIPK3, RARG, DTX1, PIK3R2, PTGER3, CEBPE, ESCO1, IKBKB, DFFB, CDC23, CDK12, FGF4, CD34, ZFYVE9, PTPN9, PRLR, NOTCH2, SERPINA1, VRK2, EDNRA, RXRA, PTK7, RRAGD, PRKCE, PHLPP2, GPHN, GNA11, EXO1, PLK2, DUSP26, LAT, SMO, PRKAA1, SIGLEC10, POPDC1, PDHA1, MYC, ITK, SNCAIP, CRIPTO, ATG12, IGF2, SRC, FNTB, LIMK1, TPH2, LYN, AGAP2, RPS6KB2, PARD3, PTK6, NR2F2, DLG4, NPAT, DAG1, SRSF3, GNAI1, USP16, BAP1, MAP2K2, PML, CDK9, SLX4, CDO1, PPP2R2A, MKNK2, COL1A1, MAP3K5, POU4F1, SOS1, TFAP4, PHB2, PSTPIP1, TSC2, NUMA1, ARHGEF18, STAT2, MARCKS, FUS, USP6, TGFBR2, NTN4, AURKA, GRB7, RPTOR, MAP3K11, TGM2, NCOR2, TIE1, CSF1, ACACA, YY1, SIAH1, MOB1A, MXI1, ERF, MAPK8, FRAT2, BID, CDKN2AIP, KAT2B, PRKAR1A, HDAC3, EREG, MAP3K4, EIF3I, F2, WNT1, CDC25B, CSNK1G2, KMT2A, CASP8, KPNB1, DYNLRB1, TP53RK, ACTN1, SYNCRIP, MYOD1, BRSK1, PTHLH, ITCH, PYGL, EDA, NIN, EIF4E, PBK, NGF, HSPB1, EDAR, FOXH1, PPP1R14A, HOOK3, SH2B3, CDC14B, CKAP2, FLT1, ASH2L, CARD11, ACVR2A, AKT1S1, STK39, HDAC2, RASA1, LRP1, EIF4B, RPS6KB1, PPM1D, MAP2K6, KIF7, ERCC4, PKN1, PER1, EFNA1, CCND1, ATXN2L, CAMK1, MAPK10, LEP, SRSF2, STAM, MST1R, CHEK1, TUBB, MXD3, CLTC, RASGRF1, GSTP1, ANGPT1, STAT5A, NEK6, PHLPP1, TWIST1, MAPK12, SUFU, PRKG2, KAT5, USP9X, ESPL1, PALB2, SMARCA4, MCM10, WNT3A, RTN4, MCM6, FBXW11, GABARAPL2, DVL2, RECQL4, MAPK7, ESR2, UIMC1, SKOR1, PHF20, CCND2, ROCK1, PARN, BTC, HOXC6, NEK11, PPP1CC, CLK2, DOK1, CAMK2D, BCL2L2, TPT1, FBXO5, GLI1, RASGEF1B, MAPK8IP1, TNKS2, PTTG1, HDAC9, GPER1, RNF40, PKMYT1, AGTR1, TCL1A, MAPK9, PIAS1, COPS5, DYRK1B, IRS4, RIN1, UCHL5, NEB, DOCK7, SKP2, PTPRZ1, PIK3R1, CSK, RPS6KA1, RACK1, RAD51, MAX, CD247, PTPN13, MAD2L1, SPI1, UBTF, SCN5A, BRCA1, ZFP91, PTCRA, ATF1, VAV1, SDHAF2, FZD7, KMT2D, RAP1GAP, AMPH, PRKAA2, IRS2, EIF2B2, NFATC2, FZD4, STK4, MASTL, FRS2, STAT6, PSMA6, ANKRD2, SEC16A, JUN, NPPA, PRP4K, SP1, THPO, VCP, ARHGEF25, DOK4, MPLKIP, SIK3, PTPRJ, DFFA, NUDT3, CAMK2G, ELF3, CCNB1, RAC2, KHDRBS1, BAD, MDK, KLF5, FBXW7, VIM, NOS2, EID2, TRAF4, PDK1, FGF6, EIF3F, CD33, BMX, RHEB, IREB2, CAMKK1, PELP1, KCNK9, PTPRB, ENOX2, TRIM33, TUBA1C, MYL9, CUX1, ROR1, PTPRF, YES1, GPC3, CEP55, GFRA1, GMPS, H3C12, JAK1, HNRNPD, GYS1, ABRAXAS1, VAV2, RRM2, SMAD6, FIP1L1, NRAS, FLNA, PPARGC1A, SGK1, STK11, SIRT7, KEAP1, METTL1, PLK4, MYO1C, NRP1, MEF2D, NOS1, TRIM28, LEF1, CDKL5, PARP1, AVP, KRT18, CASP3, GOLGA2, VHL, NTRK3, LCK, PPP2R5C, MCHR2, PCM1, MGA, FAF1, CDX2, HSPG2, CSRP3, KAT7, BIRC6, MAP4, VEGFA, PRKACA, JDP2, E2F3, TP53, EIF4EBP1, CDK5, STIM1, PRL, MARK3, SPIB, RHOA, MYH9, SFRP1, PPP5C, CCNE1, ARHGEF2, CCR9, PI4K2A, NSFL1C, GRK2, HMGA1, RIPK1, ARID4A, YBX1, GTF2I, FZD10, FGF3, CDC16, KIF2C, GNA13, CNTF, CASP8AP2, PLAUR, DBF4, DDIT3, SHPRH, ZNF148, CENPU, FGF10, SMARCA2, HK1, IL2RG, STK17A, USP7, CETN1, RPL11, NKD1, BTRC, DTX4, SLIT2, ERBB4, CHUK, PAPOLA, SRGAP3, IRF1, PPP1R15A, PTPN12, SEC16B, CAPN2, IFNB1, POU2F1, HRAS, FLI1, MNX1, RBM38, SMARCAD1, CALM3, STAP2, EPHA2, PLK1, PPP2R5D, KAT6A, ITPR1, MN1, ANGPT4, H2AX, DDX5, DHH, MPL, WNK1, PKN2, SPAG5, PGR, PTPRD, EIF2B5, PLCE1, PRKCH, TK1, GDNF, FANCG, APC, SMARCC1, NCK2, IFNAR1, RACGAP1, KIF22, DCX, BAX, HSP90AA1, CNKSR1, FOXK2, MAPK13, WNT5A, RAD18, BMP10, KTN1, FOXO4, SIX3, MYD88, PTEN, PLD1, WNT8B, GLI3, CRK, JAK3, MAPRE3, RAP1GDS1, BRD4, BMAL1, PDPK1, HERC2, EIF2B1, MMP2, ARHGAP33, FBXO31, RAF1, PTPRC, GRK5, RAD17, MAP9, TAOK1, DACT1, ATM, IL2, BBC3, NBN, INVS, SRPK1, GATA2, CDC27, SP4, NFKBIA, EIF2AK2, PRKCI, RGS19, NEK9, FGFR1, NACA, HOXD3, RND1, MAP3K7, BCL2L1, ITGA7, LMTK2, FOXA1, ELK1, CTDNEP1, GABPB2, PITX3, CDKN2B, STAT3, FOXO1, SMARCD3, BANF1, WNT16, LATS2, AP2M1, DCLRE1C, LTK, CDK6, GAB1, NCK1, CFL2, PDCD4, RUNX1, CSNK2A1, PDGFRB, ALK, CDC7, PPARG, SGK3, DLC1, NUP98, PDE3B, GAB2, RABEP1, STK24, PPM1F, BMPR1B, RXRG, PIM1, SMAD9, SIK1, RPLP2, PTCH1, ERBB3, CRMP1, TCF12, PPM1A, CCNA2, AXIN2, RET, CDK3, PTPN1, MDM4, CILK1, FZD8, SYK, ZIC3, NRTN, BLM, CDC14A, CTTN, FGFR2, PLCB1, SMAD5, SHC1, GRB2, POLR2A, CDKN1B, SMAD3, TCF4, PLAU, IRAK4, PIAS3, FOXO6, FGF5, PCNA, NUMB, DES, XAF1, TNFSF13B, HCFC1, BRSK2, CEP250, NFAT5, CBLB, ID2, SPP1, PRKAB1, NOTCH1, EFNA5, MNT, GRIN2B, PRDX1, LRP5, MAPT, FLII, GSK3B, HNRNPA1, SF1, MARK1, KAT6B, CDKN1A, PRKCZ, PTP4A2, TLE1, S1PR1, NEDD4L, RANBP3, TAF1, SMURF2, HOXB1, SGO1, RRM2B, PTPA, MAP1LC3C, HMGB1, XBP1, PGM1, PPM1B, NFE2L2, REL, NDC80, TXK, ERCC2, STIL, DCTN1, GLUD1, GSN, CASP7, CSNK1E, GNAS, IL2RB, FRAT1, SMG1, CPAP, EFNA3, EGLN2, CBL, CSF2RA, PLCG1, CROCC, SH2B1, STK36, NFIB, CD5, TEC, MAPK11, CHMP4C, YAP1, XPC, NME1, FANCD2, LRIG1, TYK2, LBR, EPHA7, EPHA3, BCL2, MSR1, GTF2B, ITGA2, LDB1, ID1, CSF3R, EZR, CEBPA, TERT, MAP1B, NINL, POLH, THEM4, PTPRH, PAK1, ECT2, MARK2, PPP2CB, CCDC6, MAP2K4, KRT8, CBX1, ANGPTL1, HRH1, CCNT1, CDKN1C, RBPJ, PPP2R5B, NUAK2, PCNT, SAV1, ERRFI1, CREB3, ROR2, ERCC6L, VAMP3, COL2A1, DYRK1A, PRDM1, GSK3A, IRAK1, H2AC17, FBXO4, TCL1B, INCENP, CNTFR, FOXG1, DIAPH2, UBE2N, CIC, STK3, ATF2, PTH1R, HDAC5, ITGB4, PFKFB2, IRF5, BTK, KCNJ1, LIF, CREBBP, PER2, CDC42, CDCA7, EYA1, RBL2, OXSR1, MAPK1, ZC3HC1, BRAF, MELK, WWOX, MYOM2, DPYSL3, PELI3, SEMA3A, GATA3, RASSF1, CDK2, CLK1, BUB1, CXCL8, HTRA2, ITGAV, CDK4, MSX2, TRIOBP, PA2G4, CAT, SLIT1, OSBP, PAK4, AVPR2, LINGO1, RPL10, MST1, HGS, CRLF1, ARHGAP5, EDN1, HNRNPC, PIAS4, EDNRB, COIL, FGFR4, NR2E3, FGF17, AXIN1, MTA1, NR5A1, HIF1A, BCL3, RAC1, RXRB, TICAM1, SHH, UBE2A, CD28, GPC1, FEN1, HDAC1, PTPN22
Column: 41598_2022_5335_MOESM2_ESM.xlsx-Breast_MDA-MB-361-Node_Details
Caption: We tested the genetic algorithm on **1**  Supplementary Table 1

Genes (1042): IFNL2, LAMTOR3, MTA1, SPIB, LRIG1, TARBP2, MAPK8IP1, SMAD5, UBR5, PFKFB2, USP7, ADIPOR1, ATR, CASP9, CNKSR2, MAPT, RB1, BMPR1B, PTPN1, CSF2RA, NPPA, MARK2, SOS2, MTCP1, HK1, KLC1, HSPG2, NCKIPSD, MYC, XRCC1, PA2G4, FBXW11, STK4, POU5F1, RPS6KA1, ERCC6L, PLD2, WNT8A, BCL2L1, AVPR2, MAST1, APOBEC3G, ARHGEF18, CD47, PDK1, KCNH2, MARK4, FZD3, HTRA2, TTC3, PTK6, IBTK, SNW1, DOCK7, BRCA1, SNCB, YY1, SYNCRIP, NEK7, TP53RK, WNT3A, SMO, MAPK11, BMPR1A, TLE1, PTPA, WNT5A, ACVR2B, HNRNPU, CCL1, CTTN, MDM4, RASGRF1, HOXD12, TSHR, VIP, RECQL4, MPL, HGS, CRTC2, NOS3, ARFGAP1, CD28, FBXO31, RPS6, TGFBR3, CDC7, MCL1, RIN1, TBC1D4, DAB2, TRIOBP, VEGFC, TOB1, PRSS21, MOB1A, MBP, THRA, RAD51, MUC1, MED1, TRRAP, CDC6, NUP98, SIX6, KSR1, CSF3R, TTK, ERBB3, GRB10, PRKAA2, ATF2, SOCS1, GSK3A, PRMT5, MOB1B, PDCD4, CTNNB1, HNRNPC, CDK8, ROCK1, SYN3, TSC1, SH2B2, STX1A, PTPN11, CEBPG, STAT4, PPARGC1A, PTPRJ, MINK1, PRKAG3, EREG, PPP2R1A, NFE2L2, NR1H2, MRE11, PML, ZYX, RRN3, VCP, CDK2, PIK3R2, PAK3, POLH, PRKCD, NPM1, NFKB2, RAD1, MAPK14, DVL1, DDR2, WNT1, RXRA, RAPGEF1, BORA, ITGB7, FGFR2, FGF18, NGF, ZBTB14, PRMT1, AMH, HSF1, PRL, ATM, PSENEN, NIN, CDKN2A, TWIST1, PIK3AP1, PTPRC, H3-3B, PAK2, AKT1S1, RAB5A, ELN, ERBB2, SIM2, IL10RB, HRK, BRSK1, PRKCB, TTF2, ENOX2, EPB41, PIK3CD, MAP3K8, FZD10, RPS6KA4, CBLC, SF3B1, SFRP1, NRAS, SEPTIN9, NR2F6, GNA13, MAST2, BIRC5, SKI, PTEN, TUBA1C, TOPBP1, CHAT, DAXX, NINL, MARK1, RB1CC1, ACTN4, STAT3, ZFP36L1, THRAP3, NCF1, PIK3R1, NR2C2, USP24, HNRNPM, ERBB4, FANCM, UBR2, VAV2, SH2B1, PPP2CB, TAOK3, ANAPC2, NRG2, LEPR, RSPO3, HCK, IL26, TLK1, CCDC6, YES1, PITX3, TLX1, AKT3, CHEK1, NUDC, ACVR2A, TYK2, PTPRS, AR, JAK2, PDGFRB, PLRG1, SLC12A6, EZR, BCL2L11, EPHB1, LCK, TCL1A, SUPT5H, BBC3, PRKCG, CDC5L, RELA, PIN1, RUNX2, FANCE, PKIA, ACTR2, PAPOLA, CCR8, LPAR2, PKN1, ANGPT4, BCAR1, NR2E3, RAG2, INS, KARS1, ADCYAP1, STK39, DUSP6, LPAR3, CDKN1A, PAK1, MAZ, SOCS6, VAV1, HGF, CCNH, DDX5, SP1, TNK2, CDC25B, PBK, RPS19, PCM1, CLK2, FGF3, CREBBP, PRKACA, CDK11B, EIF2B4, CUL1, CSNK2A1, STAT5B, SNX9, PARD3, CASP8, SMURF2, KCNC4, PRDX1, DVL3, RASSF1, FKBP4, MRTFA, SIRT1, KIZ, RAD9A, DCTN1, NUP50, STAT5A, DUSP5, NUMB, CALD1, CBL, FGF4, FGR, BMP10, EPGN, ARHGEF1, MELK, VRK1, RHEB, RPS6KA2, PRKG2, TEK, ACTG1, NOTCH4, ACACA, FBXO11, RAN, KMT2D, TAOK1, BECN1, TNKS2, MYL6B, ARNT, CAPN2, DNAJB1, GSK3B, PTGER3, BMPR2, FGF17, DFFA, AMPH, ARHGEF2, RBL2, AMFR, TNFRSF1A, ESR2, CHUK, PLA2G4A, STAT1, PRKACG, SF1, MAP1B, WNT7A, ITGB4, NR4A1, INSR, FOXM1, PFKFB3, PRKAB1, ESR1, MCM6, BHLHE41, NTF4, MAPK13, AURKA, MAP2K6, NBN, STAP2, CNKSR1, RPL13A, IGF2, MAP2K7, PLCB1, RND1, MAP4K3, MAPK15, CDK5, HOXD9, PPM1D, H2AX, BDKRB2, NCOA1, PRKCQ, TOP1, CDK5R1, BAD, E2F1, ERF, CDK1, FOXO1, EIF4EBP2, NMBR, MARK3, FKBP8, RCOR1, PLCG1, CSNK1D, YAP1, MAPK6, RPTOR, HBEGF, ARHGEF7, DICER1, MAPK9, IKBKE, IFNL1, RAG1, MAP3K5, RBBP8, IL6ST, UBE2I, NOTCH1, H3C12, NUAK2, OPTN, MET, PRKDC, CFL1, AVP, DDR1, PSMA6, ANKRD2, SAV1, GNAT2, MXD1, CALM3, STK36, RPA2, MYL12B, RET, PPP2R5B, BMX, NSD2, SRPK2, CPAP, CCNB1, TP53BP2, TGFA, TNFSF13, NTRK1, DUSP7, CDKN1C, STAT2, KAT2A, STUB1, BRSK2, TRIM24, TTL, SKIL, FAF1, VDAC1, CDK3, DYRK1A, MAPK8, BMP7, GTSE1, RALA, TSHB, PPP5C, CDK12, CIC, MYL9, ABL1, CENPU, AXIN1, FGFR1, CDKN1B, NCOR2, KITLG, HSP90AA1, CETN3, MKNK1, ADD1, CTNNA1, MAPK10, MYLK, PPARD, CBX1, CASP7, PPP2CA, HDAC6, KPNB1, LRRK2, EEF2, MEIS1, FOXC1, TAL1, AKT2, SMAD3, TAF15, FLT4, TCL1B, SMG1, VEGFA, FZD8, NEK11, MAML1, HSPB1, CDC42, CETN1, ILK, GNA12, AKT1, VIPR1, BARD1, IRS1, NCOA2, TNS3, VASP, TH, HSPA2, CDC25C, SULT4A1, PPP1CB, IL2RG, S1PR1, IL23R, IL3RA, TYR, AURKB, DUSP1, MAPK3, IFNGR1, ANGPT2, MAP3K20, CAD, MKNK2, CBLB, TRPM7, CCNY, SIK3, ADIPOQ, JAZF1, TRAF2, SFPQ, PLCE1, HOXD13, NPR1, SRC, PLEKHG6, RPS6KB2, MAGEA11, C1D, MDM2, ERCC4, CAMKK2, DAPK3, MIB1, PTPN9, BID, NEK2, NCOR1, DNMT1, IL21R, RAD17, CREB1, PIK3CA, PIK3CG, ELK1, LRP5, KDR, MAF1, LIMK2, BUB1, POU4F2, FGF1, PLD1, STAT6, NMB, GRN, ATXN2L, LASP1, ATRIP, EIF4EBP3, EDN1, POU4F1, SIK2, DAPK1, EEF2K, TNNI3, NR1I3, PIM1, FLT1, EZH2, PTPN6, NUAK1, ROR1, MAP9, GAB2, PLK2, CRY1, MYB, FUS, CDK11A, RXFP1, DVL2, TGM2, KHSRP, JDP2, APBB1, ADAM17, AAK1, CIITA, PTK2B, WNT4, IRS2, GABARAP, GRK2, WDR83, FOXO3, SLX4, FBXW7, CDC73, KHDRBS1, RSPO2, YBX1, FYN, ANXA1, RPS3, HOXD10, PEA15, PDE3B, PAK4, AMHR2, LDHA, SPHK1, PHB2, PLCG2, SIGLEC10, NACC1, CNBP, SHC1, STK11, ABI1, PCNT, ARHGAP32, GPSM2, BRCA2, TBX3, FOXO4, SET, CLIP1, AP2M1, SOS1, PRKCE, MYL1, SH3GL2, DUSP16, EPHB4, AGO2, BAX, GATA1, TP53, FAS, GPER1, GJA1, CDH1, DUSP3, CAMK2A, ECT2, MAP2K4, SMARCAD1, CDK7, ACVR1, EFNB1, FGF2, LIFR, MAP3K1, CSNK1A1, BTC, PRKCZ, BTK, ZAP70, KAT7, RTN4, WIF1, FANCD2, NUDT3, BCL6, RBPJ, EPN1, GPI, SH3GL1, LRP6, SNCA, LMTK1, PLK3, ULK2, RASSF6, PTN, PTK2, CAMK2G, STK3, TSC2, ADAM15, IL16, DLC1, PIK3C2B, FADD, NRG1, IFNL3, PGR, CDK4, TAF1, RGS16, MAPKAPK5, BMP4, SP7, THRB, VEGFD, TLE5, PPM1L, SREBF2, ITGAE, CHEK2, THBS2, NR3C1, NONO, KRAS, TRIM28, FER, EWSR1, CETN2, PTPRF, REST, HOXD11, ALK, SYK, TBK1, RABEP1, GNAQ, TCEA1, RAD50, CGA, GRK5, CDCA7, RLN2, ITGAV, TRIB3, MBD3, WEE1, NOS2, XIAP, ETS1, PTPN13, SHPRH, CEBPE, SRSF2, MAP3K11, ILF3, WASL, EDNRA, AGAP2, HSF2, MAPKAPK2, MUTYH, STAM, NEK1, PHLPP2, SIRT7, MTOR, CDK14, UBA1, ZNF622, SIVA1, CDK20, RAP1GAP, RAF1, NKD1, EP300, IL31RA, CREB5, NFATC4, MAP4K1, GAB1, TNFRSF13B, OXSR1, IKBKB, GDF6, PTPN14, NME1, ABRAXAS1, TOP2A, NFKB1, EGF, ACTN1, AXIN2, CD247, FGF10, ARRB1, WNT7B, UIMC1, S1PR3, GATA3, ADRB2, SMAD2, MSN, TNFRSF17, EYA1, MAP2K2, SNAPIN, PEBP1, CUL3, PPP2R5C, BAIAP2, RPS6KA5, PPP1R12C, CLSPN, NPHS1, EIF2AK2, MST1R, GNG12, DFFB, EDNRB, SMURF1, IL10, PHLPP1, LAT, PTPRZ1, TFCP2, UBTF, EIF3I, PPM1A, TP73, COPS6, TGFBR2, FBXO5, PARP1, IRF9, KAT6A, GRB7, PCNA, CTDNEP1, GMPS, C5AR1, SKP1, AREG, LMNA, MAP2K3, CDK9, MAST3, JAK3, LEP, VIM, LATS2, NR1D1, PSMA5, TUBA1B, SOCS3, PIK3C3, BAK1, STK17A, HIPK2, FGF6, GRB2, CSF1, LIPH, DUSP9, AGTR1, FBLN5, RARA, SIK1, CDC42BPA, CEP250, FZD7, EIF3F, SPHK2, CSF1R, CASP3, PTPRB, LINGO1, FIP1L1, ANAPC1, PIK3CB, RARG, DUSP26, HNRNPK, KNL1, FGF5, GTF2I, SH3RF1, ANGPTL1, NR2F2, AMBRA1, HIF1A, TERT, NR2F1, INCENP, NUMA1, DDB2, DYRK2, ELMO1, ATG13, GH1, SLK, RABGEF1, FOS, SHC3, BLVRA, THEM4, BLM, RARB, NOXA1, PPP1CA, CILK1, PRKCI, ABL2, ITSN1, RACGAP1, SMAD1, FRS2, TPT1, TP63, VHL, WNK1, ARHGAP5, BCL2, SHC2, TNF, FBXO4, MTCH2, GSTP1, ETV6, SP3, EPS15, PTPN22, COL1A1, TOPORS, NEK9, SPP1, PRLR, CEP55, GATA2, NFATC1, NR1I2, DLX5, STMN1, PINX1, SREBF1, ALYREF, LGR5, NCOA3, GNAI1, CASP6, MAPRE3, RAD21, SS18L1, H1-5, XBP1, IRS4, JUND, PALB2, FANCG, CDC25A, MYOD1, SMAD4, E2F3, NR0B2, KIT, POFUT1, BAZ1B, BRAF, HSPB8, MAPK1, CDKN2AIP, CORO1C, PLK1, MAP3K7, PRKAG1, HRAS, PTTG1, ISCU, MDC1, IL22, HOXA9, EIF4B, RNF111, ANGPT1, PSMA7, GHR, SPEN, SGK1, RPS6KB1, PDPK1, PRKG1, PRKAA1, ULK1, ERRFI1, FAM107A, RPL10, TCF4, SPTLC1, PRKCA, JUN, JAK1, IGF1R, NCK2, TERF1, PDE4D, ORAI1, PRKD1, PPARG, EGFR, PCYT1A, THPO, BUB1B, METTL1, POLR2A, PTPRH, CEBPB, EIF4EBP1, PTPN2, DEPTOR, PHF20, MAP2K1, PTPN12, FOXO6, NOG, TAOK2, INHA, PRDM16, ETV5, MYBL2, EGLN2, ATXN10, RYK, GPHA2, MED28, RPS6KA3, APPL1, PPARA, CEBPA, PIKFYVE, HNRNPA1, LATS1
Column: 41598_2022_5335_MOESM2_ESM.xlsx-Ovarian_DEF-Node_Details
Caption: We tested the genetic algorithm on **1**  Supplementary Table 1

Paper: PMC8791995 (part 2 of 4)
